Source: Rummagene, which extracts columns of genes from supplementary tables. Genes are given as human symbols even where the study used another organism, and not in the table's order.

Genes (84): ADAR ADGRF5 AK2 ALDH3A1 ALOX15B ANKRD28 ARPC4 ATP13A1 ATP1A2 ATP6V1E1 AXL BCO2 BDKRB2 BMP7 CALM1 CAMK2D CCN2 CD1E CHIT1 CIB1 CLEC4D CPA3 CPT1A CRLS1 CTSS CYBC1 DLST EGFR EP300 FAM170A FGF14 GPX4 GRPR GUCY2D H1-2 HAX1 HSPA1A HSPD1 IL4 IRF1 ITPR3 KLHL24 LCE1A LCE1F LCK LILRA5 LPL LYPD3 MAD2L1 MEGF6 MPP1 MRPL3 MYH10 NAPRT NDUFS6 NF2 NKX3-1 NLGN1 NOL4 NOTCH2 NUCB2 NUF2 POLE3 PPP1R14B PRKACG RANBP9 SCO1 SERPINB12 SERPINC1 SERPINI1 SLC25A10 SLC25A16 SLC39A4 SOS2 STARD13 STK17B TCF7 TGFBR1 TICRR TNFRSF6B TRIB2 TST USP14 WDR36
Column: EMS117977-supplement-Supplementary_Data2.xlsx-6235_preselected_GeneSets-Unnamed_646
Caption: run the final BubbleMap analysis, we used a total of 24 selected gene sets (**Supplementary Data 2**)

Genes (85): AGR2 ALDH1L2 ANXA7 ASPNAT ATF1 BHLHE22 C11orf87 CALHM3 CCT8 CD79A CLSPN COL6A3 CRTC2 CTNNA1 CTSB CTSL CXCL3 DEFB106B DNAI4 EHD1 ERF EXOC5 F11 GPC2 GPR34 GRIPAP1 GSR GUCY1B1 HDGF HNF1B INA INPP5K ISYNA1 ITGA3 ITGAV JAGN1 JAK1 KIF11 MEGF8 MIB1 MLXIP MRPL19 MTM1 MUSK MYRIP NDST4 NPY OMG OPLAH OR10G9 PEX12 PLD6 PRKAR1A PSMA5 PSMD11 PTCHD4 PTPRD PURA RBM25 RIPK3 RPL7A S100A11 SELENOS SERPINB13 SERPINH1 SGCG SLC46A3 SLC7A8 SOCS1 SRP54 SRPRB STK39 SUGP1 TAF2 TMEM120B TMEM213 TRPM3 TUBG1 TYK2 UQCC5 USP1 USP43 WFDC8 WIF1 ZFP36L1
Column: EMS117977-supplement-Supplementary_Data2.xlsx-6235_preselected_GeneSets-Unnamed_647
Caption: run the final BubbleMap analysis, we used a total of 24 selected gene sets (**Supplementary Data 2**)

Genes (86): ABCD2 ABCF1 ACOXL ANKRD13A ANP32E B3GALT2 BMP6 BRCA1 C10orf95 CD34 CD63 CDH6 CNTNAP4 CTSV DAAM1 DYNLL2 ELL3 ERG FGFBP3 FOSL2 FOXF1 GLP2R GNB1 GTF2A1 HLA-DMB KCTD5 LDLRAP1 LRRK2 LSM5 MATN2 MEGF9 MRPS25 MTDH MTREX MTX2 MX1 NAV1 NCOA1 NDUFA1 OR6C76 PAWR PCBP4 PCMTD2 PGK1 PHPT1 PIPOX PLXNA3 PPID PPM1D PRIMA1 PRKAR1B PRKG2 PRM2 PSMD9 PTGER3 PTGER4 PTK2B PTS PYGM QPRT RAB11B RBM7 RCBTB1 RLF SERPINB2 SERPINH1 SGCB SGCD SIMC1 SLC25A40 SPAG4 SPATS1 STK24 SUPT3H SYNGR1 THAP2 TMEM59 TMEM9B TNKS TRIM24 TRIM32 TSC1 TTI1 VNN1 WDR46 WSB1
Column: EMS117977-supplement-Supplementary_Data2.xlsx-6235_preselected_GeneSets-Unnamed_648
Caption: run the final BubbleMap analysis, we used a total of 24 selected gene sets (**Supplementary Data 2**)

Genes (84): ACAD9 ADPRS ADRB1 AKIRIN2 ARHGEF2 ATP2A2 B4GALT1 CAPZA2 CASP3 CAVIN2 CCL18 CD1D CENPV CLEC4C COL2A1 CPT1A CUL5 CYP24A1 CYP4F2 DHRS4 DRC3 DRP2 DYNC1H1 EME1 GJB6 GLIS1 GPX1 GRB7 HLTF HMGB2 HNF1A KCNK1 KIF7 KNG1 KRT83 LDLR LPXN LRRK2 MAN1A2 MANEA MRPL54 MRPS10 MST1 NCCRP1 NCKAP1L NRXN3 NT5C2 OR52M1 PER1 PPARG PPIF PPP1CC PPT2 PRKAB1 PRKAR2A PRRT2 PTK2 RAB2A RECK RPS27A RPS6KA5 SERPINB3 SFXN3 SH2D6 SH3BP1 SIAH1 SLC7A7 SMC4 SUMO1 SYMPK SYNGR1 TIGD3 TMEM201 TOM1L2 TP63 TRADD TRPM7 TWF2 VAMP7 VCP WNT6 ZER1 ZFYVE16 ZIC5
Column: EMS117977-supplement-Supplementary_Data2.xlsx-6235_preselected_GeneSets-Unnamed_649
Caption: run the final BubbleMap analysis, we used a total of 24 selected gene sets (**Supplementary Data 2**)

Genes (83): AFF3 AGL AKT2 AMACR AP4B1 BAK1 CALML6 CCR7 CD2BP2 CDC6 CLEC2B CNTROB COL17A1 COX8A CRYBA2 CYB5R4 DDX41 DENND2B DRAP1 DRD5 DUSP1 EGR1 ELANE ENOX2 GHRL HIVEP3 HLA-DRB4 HSPA1B IL20RB INSR ITM2C LEAP2 MAOA MAP1B MID1 MIEF1 MIEF2 MRPL34 MRPL40 NAIP NCK2 NEFM NPTX1 NUP205 NXN OR9I1 OTX1 PAFAH1B2 PGS1 PIGK PPDPF PRDX6 PRKAR2B PROM1 PROSER3 PTPN13 RAB11A RBFOX1 RIOK2 RPL22 SCG2 SCUBE1 SERPINB4 SH3BGR SIAH3 SLC8A1 SNX4 SPPL2B SRSF1 STAT2 TCF4 TLK1 TMEM68 TP73 TRIM5 TRPC7 TXNDC17 UBALD1 USP48 USP8 VCL WDR1 WNT3A
Column: EMS117977-supplement-Supplementary_Data2.xlsx-6235_preselected_GeneSets-Unnamed_650
Caption: run the final BubbleMap analysis, we used a total of 24 selected gene sets (**Supplementary Data 2**)

Genes (83): ABCF1 ACSL1 AIMP1 ANK1 AP1M2 AP3S1 AQP8 ATP6V1E2 C11orf21 C21orf91 C2CD4A CCL5 CCNG2 CDC42EP3 CHM CIMIP2B CLCA1 CLEC6A CRYBB2 CSK CSNK1G3 DIAPH2 ENPP1 EPAS1 EPB41L3 FCGR2A FXYD1 GNB3 GPR22 IGFBP5 IKZF2 IL1B INPP4B KLC1 L1CAM LDHB LDLRAD3 LRP6 MND1 MRPS33 MSTN MYC MYH11 MYLK NBR1 NCOA5 NECTIN1 NFATC4 NR1H3 NUBP1 OMA1 OTX2 PGLYRP3 POU4F1 PRKCA PSTPIP2 PVALB PVR QRICH1 RAB22A RAF1 RHOA RPS6KA2 SBF2 SERPINB5 SH3BP4 SLC33A2 SLC34A2 SLF2 SMOX SUCLA2 TC2N TCIRG1 TFCP2 TIGD4 TNFRSF10A TP63 TRAP1 VASN WDR11 YES1 YWHAQ ZNF205
Column: EMS117977-supplement-Supplementary_Data2.xlsx-6235_preselected_GeneSets-Unnamed_651
Caption: run the final BubbleMap analysis, we used a total of 24 selected gene sets (**Supplementary Data 2**)

Genes (86): ABCG1 ACAT2 AFAP1L2 ALDH1L1 ALOX12B ATP1A1 BCL10 BCL2L2 BRCA2 C2CD4A C5AR2 C6orf62 CD1C CLDN1 CPB1 CPT1A CSK CTSH DLG5 DMBT1 EPB41 ESAM FBF1 FERD3L FRMD4A FUT6 GHRH HMOX1 HSP90AB1 IFI27L1 IL33 KICS2 KRT85 KRTAP1-5 KRTAP5-10 LRRFIP1 MAK MAP2K6 MAPK10 MILR1 MLF2 MPP7 MRPL12 MRPS33 MTF1 NDUFC2 NEURL3 NEUROD2 NFAT5 NGF NIPAL2 OGFOD3 OGN OR8G3 PIP4K2A PKHD1 PPARA PRDX4 PRDX6 PRKCB RAB8A RASA3 RLBP1 RPS6 S100A2 SEC24C SEH1L SERPINB6 SERPINI1 SH3TC2 SIRT2 SLC11A1 SLC24A3 SLC5A10 SMC1A SORL1 SPG11 STARD13 STK11 STRBP TNFRSF9 TTC39C USP2 VCAM1 VPS26B WSB1
Column: EMS117977-supplement-Supplementary_Data2.xlsx-6235_preselected_GeneSets-Unnamed_652
Caption: run the final BubbleMap analysis, we used a total of 24 selected gene sets (**Supplementary Data 2**)

Genes (80): A2M ABI1 ACACB AGL AIFM1 APBB1 BCAS3 BST2 C1QBP C3orf38 CALM3 CAPN2 CCL16 CD81 CERS2 CYC1 DES DLC1 DLG2 ESR1 FAM216A FCER1G FOLH1 FOXJ3 FTL GALK1 HABP2 HSD17B6 INTS5 ITIH2 IYD JUNB KCNJ12 KRT84 LDLR LRP2BP LTA M6PR MASP1 MATN2 MFF NCALD NEDD4 NFIX NLRP3 NME2 NODAL NTS NUCLEOLIN ODC1 OR1G1 OSBPL8 OSTM1 PABIR1 PDE6G PHLDB2 PHLPP1 PHTF1 PIN1 PKD1 PPM1K PRKCD PTGER3 RAC1 RALGPS2 RBM39 RPE65 SAA1 SERPINB7 SIRPA SLC25A43 SLC6A13 TGFB2 THBS4 TNFAIP3 TRIM56 TRIP10 UBA1 UTS2R ZNF142
Column: EMS117977-supplement-Supplementary_Data2.xlsx-6235_preselected_GeneSets-Unnamed_653
Caption: run the final BubbleMap analysis, we used a total of 24 selected gene sets (**Supplementary Data 2**)

Genes (83): ALDH3B1 ALDH8A1 ARHGAP26 ARMC8 ARSI ATP11B ATP6V0C ATP6V0E1 AUH BAK1 C14orf119 CADM2 CCKAR CDK6 CLASP2 CSF1R CXADR CYP1A1 CYP51A1 DCD DCDC1 DDX52 DEFB103A DNAJB4 DRD3 DST DUSP4 ECHDC1 EEPD1 FBXL4 FBXW11 FNDC5 GABRB3 GGNBP2 GPD2 GPSM1 HK1 HMGN2 IER5 ITGA7 LANCL1 LCP2 LMCD1 LRP2BP LUC7L MAP2K2 MAP2K5 MAPRE1 NDUFS2 NEUROG1 NGFR NRG1 NUDT5 PDE4B PIP4K2A PKIA PLCB1 PNPO PRKCE PSMD8 PYDC1 RHOD RNF187 RNF44 RPS5 SARM1 SELPLG SERPINB8 SH2D1A SHISA7 SLA2 SLC11A2 SLC25A15 SLC6A8 SLC8B1 SLC9A6 SNCA STAP1 TCF7 TRAF3 TTLL12 ZBTB16 ZBTB5
Column: EMS117977-supplement-Supplementary_Data2.xlsx-6235_preselected_GeneSets-Unnamed_654
Caption: run the final BubbleMap analysis, we used a total of 24 selected gene sets (**Supplementary Data 2**)

Genes (85): A2M AKAP6 AQP5 ARL4D ATRAID CDC25C CDH26 CDK5 CEACAM1 CEP104 CFAP206 CHRNG CLTA CNMD COL12A1 CRYM CTBP2 DAB2IP DCAF11 DLG2 EML4 ENAH ESCO2 EXOG FAM13B FHL1 FLOT1 FOXN1 GALNT3 GLO1 GPR6 GTF2H1 HSPA1A HYAL3 IL18RAP IMMP2L IPO9 ITGB2 JAKMIP2 KIF1C KIFAP3 LSP1 MAOB MAP2K7 METAP2 MINDY3 MTR NAGA NDUFS7 NHSL1 NIPA2 NOP14 NRG2 NUAK1 OR5P2 PAICS PBX1 PCP4 PDP1 PHOX2B PHPT1 PRKCG PRSS23 PRX PSMD11 PTK2B PTPRE RAB1B RASA2 RBM22 RCC2 RHOT2 RRP15 SEL1L SERPINB9 SLA2 SLC25A33 SLITRK6 SP1 SPRR1A TXNRD1 UBE2A VCAM1 WNT10B ZSCAN25
Column: EMS117977-supplement-Supplementary_Data2.xlsx-6235_preselected_GeneSets-Unnamed_655
Caption: run the final BubbleMap analysis, we used a total of 24 selected gene sets (**Supplementary Data 2**)

Genes (83): ABCA2 ADGRE2 ADM ANKRD13B ANXA6 ARID3B ASTN1 ATP6V0D1 AUTS2 B9D1 BANP BAX C1orf116 CD160 CDT1 CHCHD6 CHMP2A CHMP4A CXCR4 DPH3 EIF3M ELANE EME1 FARSB FTSJ3 GALR1 GCK GPC5 HAPLN1 IFNL3 KIFC3 KLF9 KLHDC10 LDLRAD3 LUM MCUB MIB2 MICU2 MRPL40 MSRB3 MYH10 NCBP1 NLRC4 NPEPL1 NRG3 NRIP1 OPA3 OR51B5 PES1 PPL PRKCH PUM1 PURA RELA RET RFX1 ROBO1 RPN1 RPS6KA5 RTL8C SERPINC1 SERPINF1 SGK2 SLAMF9 SLC18A2 SLC4A9 SLC6A5 SLC9A5 SRD5A1 STING1 TBCCD1 TNFRSF11A TNFRSF8 TP53INP2 TRIM27 TUBD1 TUT1 UQCRHL USH2A VAMP8 XDH YTHDC1 ZNF585A
Column: EMS117977-supplement-Supplementary_Data2.xlsx-6235_preselected_GeneSets-Unnamed_656
Caption: run the final BubbleMap analysis, we used a total of 24 selected gene sets (**Supplementary Data 2**)

Genes (83): ACE ACSM3 AGPAT5 ANXA13 ANXA2 APOD ATL3 BECN1 BOK CACNG3 CALM2 CDC5L CDYL2 CLEC4C CNBP CRH CTSK DHRS3 EPHA8 EPS8L2 ETFDH FBXL4 FOSL2 GC GOLT1B GRIK1 HSP90AB1 ING2 ITGB3BP KIF2B KLHDC8A LCE3A LOXL3 LPAR1 MAB21L3 MEIS1 MKS1 MT1A MTHFD2L MTRFR MYLK NDFIP1 NODAL NPTX2 NR5A1 NRG4 NUP88 OR2L2 PEA15 PGGHG PPM1E PRKCQ PSMA4 PSMB8 PTPMT1 PUM2 RAD51AP1 RAD54L SCD5 SERPIND1 SERPING1 SKA1 SLC12A8 SLC25A1 SLC37A4 SPRYD4 SPSB1 SPTBN4 ST6GALNAC3 TAC1 TELO2 TENT5A TNK2 TOMM6 TRAF3IP3 TTN UBE2F ULK1 UNC5B UPK3A USP3 WSB2 ZNF585B
Column: EMS117977-supplement-Supplementary_Data2.xlsx-6235_preselected_GeneSets-Unnamed_657
Caption: run the final BubbleMap analysis, we used a total of 24 selected gene sets (**Supplementary Data 2**)

Genes (83): ABCD2 ABHD14A ADRA2C AIFM1 ALDOA ANAPC13 ANKS1B ANTXR2 APOBEC1 ATP8B2 BCL6 BOLA1 C11orf87 C17orf78 CCL7 CDK2AP2 COQ10A COQ3 DCHS1 DGKA DHRS3 DOK4 E2F8 EGR2 EYA1 FCER2 GABARAP GNAT2 GPR146 HNMT HPDL IFI16 IFIT1 IMMT JAG1 KCNN2 LY75 MAPK1 MCUB MED17 MFF MRPL13 MRPS21 MTAP MTHFD2 NAA38 NASP NCOA2 NDST4 NEK2 NLRP3 NRTN NSMCE2 NUP62 PCNT PRAM1 PRKAR2B PRLR PTAFR PTGER3 PURA RAB6A RAP2B RELA SERPINE1 SH3GL3 SLC22A12 SLC6A18 SPCS3 SRSF9 STK24 SYNGR3 TMEM184A TNFRSF10C TOB1 TOPORS TRIM15 TUBB2B UGCG WDR83 ZBTB32 ZPBP2 ZSWIM8
Column: EMS117977-supplement-Supplementary_Data2.xlsx-6235_preselected_GeneSets-Unnamed_658
Caption: run the final BubbleMap analysis, we used a total of 24 selected gene sets (**Supplementary Data 2**)

Genes (86): ACAD11 ADAM9 ADAMTS13 ADAR ADCY2 AHRR AMOTL2 APOM ARG2 ARID3B ARID4A ARID5A ATP6V1D ATP8A1 BCL9L BEX4 BRIX1 C10orf67 CACNA2D3 CNTLN COPS6 CREG1 CSF3 EMC4 EML1 EZH2 FANCC FLOT1 FZD10 GNPNAT1 GPC4 GSC GSTK1 HLA-DQA1 HMGCS2 IFNAR1 IKBKE IL22RA2 ITPR3 JMJD6 KCNA6 KRT7 LRP12 MAN1C1 MAPK3 MXI1 NDEL1 NDUFB3 NLRP3 NR1H3 NTF3 OR4C6 P2RX3 PCDH18 PDZRN4 PNN PRELID2 PRKAG1 PRPF38A PRSS23 RNF40 RPE RPS12 RPS4X SCARA3 SDC4 SERPINE1 SERPINE2 SFRP1 SH2D5 SLC22A3 SLC7A6 SOX4 STMN4 SULF1 TLCD3A TMEM71 TMX4 TP53INP2 TRABD TUSC2 VEGFD VPS33B YME1L1 ZMYM6 ZSCAN5A
Column: EMS117977-supplement-Supplementary_Data2.xlsx-6235_preselected_GeneSets-Unnamed_659
Caption: run the final BubbleMap analysis, we used a total of 24 selected gene sets (**Supplementary Data 2**)

Genes (86): ABLIM3 ACBD5 ALAS2 AP2A1 APOBEC2 APOBEC3A ASIC2 C14orf119 CAPN15 CD2AP CHMP1A CITED1 CLCA4 CLDN6 CLPS CLU CREB3L3 CREM CYP11A1 DUS3L ECHDC2 EIF4E ELL2 EXOSC7 FAM120AOS FIS1 FRAT1 FYB1 GABARAP GALC GNAO1 GNG12 GP1BA GRB2 HIPK1 HSD17B12 IFNB1 IL20RB IL2RG IL3 ITGB1 MICA MLX MPV17L2 MTPN NCOA3 NFKB1 NMB NME4 NR6A1 NTF4 NUCB2 NUMB OR4S2 PDE3A POLR3D POR PRDX4 PRR7 RAB6B RSAD2 SEC61B SERPINE3 SF1 SHANK2 SLC18A2 SLC24A1 SLC25A12 SLC3A1 SLC4A1 SLC4A4 SMC3 SORT1 SRR STK11 STT3B SYNE2 TM7SF2 TOMM40 UBA2 VAT1 VPS53 XCL2 YWHAE ZCCHC24 ZWINT
Column: EMS117977-supplement-Supplementary_Data2.xlsx-6235_preselected_GeneSets-Unnamed_660
Caption: run the final BubbleMap analysis, we used a total of 24 selected gene sets (**Supplementary Data 2**)

Genes (84): ACSL1 ADAMTS15 ADRM1 ANKH ATF4 ATP1B1 ATP6V0D2 C18orf54 CD6 CDC25B CDC42SE2 CITED1 CLTCL1 CMYA5 CNTD1 CNTNAP4 CRTAC1 CXADR CYP27A1 DCN DGKH DUOX1 EP300 FADS2 FAM13B GFM1 GNAI3 GRIK2 HERC4 HIRIP3 HNRNPK HTR1D ITPR2 ITPR3 KLK10 LGALS3 LYRM1 MAN2B1 MAP3K20 MAPK1 MAPK7 MBNL2 MCF2 MFSD6L MIMS1 MOCOS MRPL16 MRPL37 MYCN NCOA5 NME9 NUP98 OSM PAK3 PANK1 PDCD6 PIK3R3 PNO1 PSMB9 PSMG1 PTGIS RAP2A RPL35A SERPINB11 SERPINF1 SIRT1 SLC25A21 SLC31A1 SLC7A5 SLC8A1 SUB1 TCL1A TES TNFRSF18 TRAK2 TRPM7 TUBB2B TUFM ULK2 VAMP7 WNK2 XPO1 ZNF174 ZNF703
Column: EMS117977-supplement-Supplementary_Data2.xlsx-6235_preselected_GeneSets-Unnamed_661
Caption: run the final BubbleMap analysis, we used a total of 24 selected gene sets (**Supplementary Data 2**)

Genes (84): AGRN ANXA7 ATP1A3 ATP6V1A AVPR1A CACNB3 CAMK2B CAVIN1 CFAP43 CFAP53 CHRD CXCL2 CXCR3 CYP2D6 CYP2R1 CYP4Z1 DAD1 DEFB130A DNAJC19 DNAJC22 DUSP18 EEF1A2 EXOC5 FCGR2A FES FTCD G3BP2 GABRD GCH1 GLUD1 HIPK3 HJV HLA-DOB HSD17B8 IDH3A IFNA1 IFNAR1 IRF2BPL JAK2 LCE3D LRRC36 LSM10 MAP2K1 MBNL1 MGP NDUFA12 NGF NOD1 NR3C1 NREP PAFAH1B3 PDCD4 PDGFA PGP PGS1 PPIC PPM1D PTP4A1 PTPRK RAE1 RAP2B RCOR1 RHEB RND2 RTN4RL1 RWDD2A SERPINA9 SERPINF2 SLC26A9 SMAD7 SMO SP140L SPC25 STIM2 STK31 TAP2 TEDC2 TET1 TMEM68 TRPC4AP TSPYL1 TUBGCP3 VAMP8 WRAP53
Column: EMS117977-supplement-Supplementary_Data2.xlsx-6235_preselected_GeneSets-Unnamed_662
Caption: run the final BubbleMap analysis, we used a total of 24 selected gene sets (**Supplementary Data 2**)

Genes (85): ABL1 ADGRF5 ALDH3B1 ALOX15 ANKRD1 ANXA2 APLN ATP5F1E BZW2 C4orf33 CAMK1G CD300LG CFH CLCN7 COLEC12 CPT1C CTBS CTPS1 DTX2 DUSP5 E2F1 ELAVL4 EPHA7 FGF14 FHL2 FZD4 FZD6 FZD8 GART GATA5 GCFC2 GOT1 HOXC13 IL12B IPO4 ITPKB IVD JAK2 KRTAP13-2 LEF1 LIX1L LOX MAGED1 MAP2K2 MAP9 MELK MFAP3 MLF2 MRPS11 MYADM MYLK NFYA NOL4 NOSIP NREP NUTF2 OSBPL2 PARK7 PARP9 PCYOX1L PDGFB PDK4 PFN1 PKD1L3 PLCB1 PPME1 PPT1 PRR16 PSMD13 PTPRG PURA PUS1 RAB27B RBFOX2 RORA SERPING1 SLC25A36 SLC27A1 SRC SYTL2 TCF3 TOMM20 TRMT6 UNC13C WNT3A
Column: EMS117977-supplement-Supplementary_Data2.xlsx-6235_preselected_GeneSets-Unnamed_663
Caption: run the final BubbleMap analysis, we used a total of 24 selected gene sets (**Supplementary Data 2**)

Genes (84): ABCC10 ACADS ADA ADAM11 ADCY6 ADGRG4 ADRB1 AMPD1 ATG14 CAT CCL24 CCNF CETN2 CHMP3 CXCL14 CYP4F2 DAP EID1 ELP2 EPRS1 ERN1 ETFA FAM111A FAM120A FAS FERMT2 FGF17 GAS2L1 GGACT GRAMD4 GSKIP HIVEP3 HMGB1 HMGB2 HTN3 IL24 JADE1 KLRC1 KRTAP11-1 LCE1D LCT LTB4R2 MMP16 NOL4L OCEL1 OR4K17 OTOG PCDHA6 PDGFC PHF6 PLOD2 POLR2J2 PSMA4 RAPGEF6 RAPH1 RARA RPL27A RWDD4 S100A6 SARS2 SCO1 SEH1L SERPINH1 SH3KBP1 SIDT2 SIRT2 SLC30A1 SLC37A2 SLC8A3 SPACA7 SPIN2A STEAP4 TLL2 TNNI3K TSHR TSPYL4 UBE2H VPS29 VSTM2L WNK3 XPO5 ZC3H12A ZMPSTE24 ZNF628
Column: EMS117977-supplement-Supplementary_Data2.xlsx-6235_preselected_GeneSets-Unnamed_664
Caption: run the final BubbleMap analysis, we used a total of 24 selected gene sets (**Supplementary Data 2**)

Genes (82): ACKR1 ACYP1 AFF2 AHNAK2 ALDH4A1 AP3S1 ARL8B ASTN1 ATP5F1B B4GALT1 BBX C1orf122 CAMK2D CASP3 CAVIN2 CCL28 CCL7 CLPX DDR1 DIAPH2 DPP3 EIF2S1 FLI1 FLT4 GALR1 HADHB HCN2 HERC1 HIVEP1 HPGD IFITM10 IL36G ITIH1 KCNC4 KCNE2 KLK7 KLRC4-KLRK1 MAP3K14 MAPK6 MVB12A NAA20 NAGA NDUFS2 NDUFS6 NOSTRIN NOX5 NR3C2 OR2T29 ORMDL2 OSBP PAX6 PDGFD PEX5L PLAC8 POLR3E PPP1R3A PSMD7 PTEN PTGR3 PYCARD RBM26 RBM3 RCOR1 RHBDL2 RIPPLY3 RNASEH2B RPIA RPS6KA2 SERPINI1 SFRP1 SHMT2 SKAP1 SLC39A14 SYTL1 TCP1 TEX2 THAP7 TIGAR TRIM24 UCHL3 UXT WDR25
Column: EMS117977-supplement-Supplementary_Data2.xlsx-6235_preselected_GeneSets-Unnamed_665
Caption: run the final BubbleMap analysis, we used a total of 24 selected gene sets (**Supplementary Data 2**)

Genes (83): ACTB ACVR1 AIF1 ALCAM ALYREF ARL6IP4 ARPP21 ATRAID CCDC83 CCN2 CDCA2 CENPU CKS1B CNIH1 COQ6 CYP2E1 DLG2 DMAP1 FAM219B FCN1 FEM1C FGF13 FTHL17 GAB2 GDI1 GUCA1C HLA-E IDO2 IER5L IGF1R IGSF21 IL12RB1 IL17RD IL22RA2 KBTBD12 KLRC4-KLRK1 LRFN3 LTF LTN1 MCCC2 MUL1 NDUFB9 NDUFS3 NEK10 NPL NTRK3 NUDT7 OR2S2 OR5L1 OSM PCBP1 PCID2 PF4 PNPO PPARG PPM1A PPP1R1A PRKCI PSMD1 RAD1 RAD9A RANBP10 RASGEF1B RNF13 SEC11C SERPINI2 SF3B2 SLC19A1 SLC41A2 SNCA SNX6 SQSTM1 TBX19 TJP2 TLN1 TMEM182 TPCN2 TRIM16 TUBG1 UBA3 UGT1A1 XPO7 ZNF468
Column: EMS117977-supplement-Supplementary_Data2.xlsx-6235_preselected_GeneSets-Unnamed_666
Caption: run the final BubbleMap analysis, we used a total of 24 selected gene sets (**Supplementary Data 2**)

Genes (82): ABHD6 ADORA3 AJUBA AMPD3 APLP1 APOE ATP1B2 C1QTNF6 CACNA1D CAMK2D CBR4 CCDC88C CDC20 CLDN17 CNTNAP2 CPSF4 CSF3R CTNNA3 CYTH4 DHH DRD2 EIF4G1 FIBP FXR2 GAD2 HAUS2 HNRNPC HSD11B2 ICMT IFNA2 IFNA4 IFT56 IRS1 IRX4 KATNAL2 KITLG LEPROTL1 LSP1 LUC7L2 MORC4 MRPS2 MTX2 MVB12B NDUFV1 NMUR2 NR4A2 NTN3 OR7A17 PCDHGA1 PCSK9 PF4V1 PLPP5 POU4F3 PRAMEF12 PRCP RAN RPL31 RPS27L RRP36 SAP18 SEMA4C SGPP1 SLC23A1 SLC24A2 SLC35C1 SLC49A4 SLPI SORL1 SP100 STAM SYPL2 TMEM97 TNFRSF13B TRIB3 UCK2 VAPA VDAC2 WFIKKN2 WNK1 WNK4 ZC4H2 ZNF488
Column: EMS117977-supplement-Supplementary_Data2.xlsx-6235_preselected_GeneSets-Unnamed_667
Caption: run the final BubbleMap analysis, we used a total of 24 selected gene sets (**Supplementary Data 2**)

Genes (82): ABAT ACSL6 ADK ANKFY1 ANXA13 APOBEC3F APTX BSCL2 BTBD7 C1QTNF3 CACNA1A CALCR CALM3 CEP112 CLCA4 CLCN3 CNP CNTNAP2 COIL CPNE2 CPSF3 CRLS1 CTNNA2 DPF3 EDARADD EIF1B FASTKD1 GALNS GPX5 HCK IL11RA IL2 IP6K2 ITPA KLK6 LAMC2 LNPEP LYZ MELK MRPL17 MS4A2 MYL9 NCALD NCF1 NECAP1 NFKB1 NR4A3 OR5P3 PGF PIGR PIP5K1C PLAA POLE4 PRRX1 PSMC3 PTH PYY RAD9B RBM24 REP15 RPL7L1 RPS6KA3 RTN4RL1 SASH3 SLC4A3 SMAD3 SPAM1 SRSF7 STS SYNJ1 TAC1 TAP1 TBC1D16 TCF3 TIGD4 TOLLIP TOMM70 TUSC3 UNC13D USP2 XAF1 ZNF512B
Column: EMS117977-supplement-Supplementary_Data2.xlsx-6235_preselected_GeneSets-Unnamed_668
Caption: run the final BubbleMap analysis, we used a total of 24 selected gene sets (**Supplementary Data 2**)

Genes (83): ACKR3 ADAMTS6 ADGRA2 AGTRAP AGXT ANKFN1 CAV1 CD40LG CD52 CHCHD4 COL2A1 CPA3 CPT2 DOCK1 DPY19L3 EPHA5 F2RL1 FAM110A FAN1 FGF12 FGF13 GABARAPL2 GRB14 GREM1 GRK4 H1-2 H2BC12 HNRNPUL1 HTR2B IKBKE IL1B IQGAP2 IRX5 KCNV1 KCTD6 LDHA LHFPL5 LIPH LPL LRRC46 LSM4 LUC7L MAL2 MGLL MUC6 NME5 NPM1 NRAS NRP2 NUP93 PARP1 PDE11A PDE6H PFKFB2 PI3 PIK3IP1 POU5F2 PRODH RAB12 RPS6KA4 S100A5 SLC27A2 SLC2A4 SMARCD1 SMPD1 SSB ST14 STAR TBR1 TDP2 TEAD2 TEPSIN TET1 TLK1 TMEM71 TNFSF18 TRMT10A TRPM8 TTLL5 UBE2N VOPP1 WFDC12 XCL1
Column: EMS117977-supplement-Supplementary_Data2.xlsx-6235_preselected_GeneSets-Unnamed_669
Caption: run the final BubbleMap analysis, we used a total of 24 selected gene sets (**Supplementary Data 2**)

Genes (83): ACE2 ACYP2 AGPS AIF1 ANKRD1 AP3S1 APOB ARCN1 C2CD5 CALM1 CALR CDH1 CHD2 CIC CMSS1 COTL1 COX4I1 CYSLTR2 D2HGDH DEFB136 DPF2 EXPH5 FCN1 FZD5 GCSH GINS1 GLA GRXCR1 GUCA2B H1-5 HIVEP2 IPO9 KDELR3 L1CAM LBP LIMK1 LYSET MANF MARCKS MCHR2 MMP24 MORF4L2 MRPS17 MYL3 MYOT NCALD NFE2L2 NOG NR1H4 NSL1 PCGF2 PDCD7 PIK3R2 POLR2D POU4F1 PPBP PSMB6 PSMB9 PSMD5 PYDC1 RNPEP RPL23 RPS19 RPS27A RTN1 SEL1L SLC34A3 SLC35G1 SLC7A4 SLF1 SPHK1 STYXL1 SULF1 SUSD6 TIMM22 TPO UBALD2 UBB UFC1 UTS2R VPREB1 YDJC ZBTB38
Column: EMS117977-supplement-Supplementary_Data2.xlsx-6235_preselected_GeneSets-Unnamed_670
Caption: run the final BubbleMap analysis, we used a total of 24 selected gene sets (**Supplementary Data 2**)

Genes (83): ABCC6 ACAP2 ACSS2 ADNP AP1M1 ARID3C ATP5MC3 ATP6V0D2 BTG4 CABP1 CCL16 CHCHD3 CHD1 CHI3L1 CORO1A CTNND1 CYB5R5 CYBB DCAF4L2 DMPK DYNLT1 EIF3B ESAM FOXA3 GFI1 HADHA HAVCR2 HLX HMG20A HNRNPU HTR1D HTR3C INIP JUN KLF10 KLHL24 MAN2B2 MAPKAPK2 METTL26 MSH6 MTHFR MYO10 NDST3 NPR3 NR3C1 NRK NTNG2 OCRL OR51A4 PCBD2 PDE2A PDPN PRL PRR7 PSMA6 PSME3 RASSF1 REN REPS2 RIPK4 RNF103 SCYL2 SHANK3 SIVA1 SLC25A30 SLC30A1 SLCO4A1 SPARC SULF2 SUSD4 TFIP11 TLR8 TMC6 TOP1 TP53BP2 TRA2B TRMT10B TRPC7 TSPO VPS13C WDR46 WNT10B ZBTB18
Column: EMS117977-supplement-Supplementary_Data2.xlsx-6235_preselected_GeneSets-Unnamed_671
Caption: run the final BubbleMap analysis, we used a total of 24 selected gene sets (**Supplementary Data 2**)

Genes (82): ABHD18 AP1S2 AP2B1 ARG1 BCLAF1 CAMK1D CAMK2D CCDC71 CCL8 CCR2 CLDN17 CNEP1R1 CTTN CTU2 CYLD DCN DDAH2 DUSP7 EFHB EPX FBXW9 FGF14 GALNT3 GFUS GHDC GLRA3 GPC6 H1-2 HAGHL HOMER2 HP HRH4 IFIH1 IFNB1 KLHL1 LGR4 LRMDA MAST1 MELTF NDST2 NEFL NFIX NUAK1 NUP37 PGAM5 PIP4K2B PLS1 PMVK PPIF PPP1R10 PSMD10 PSME4 PSPN PTAFR PTTG1IP RAB31 RBKS RIOX2 RPS19BP1 SCG3 SELE SHC1 SLC12A7 SLC25A32 SLPI SMPD1 SOX17 SPATA24 SVIP SYNPO TFF1 TGM1 THBS1 TLR4 TMEM132A TRIL TTPA UBE2B UPF1 VMA21 WBP1L ZIC1
Column: EMS117977-supplement-Supplementary_Data2.xlsx-6235_preselected_GeneSets-Unnamed_672
Caption: run the final BubbleMap analysis, we used a total of 24 selected gene sets (**Supplementary Data 2**)

Genes (82): ACSL5 ACTR5 AVPR1A BCKDHB CBX8 CD209 CDK6 CELSR2 CFAP61 CIMIP2A CIRBP CLCN5 CXXC5 DGKZ DPYSL2 DUSP22 FASTKD5 FGF11 FNTA GATB GIPC1 GMPR2 GNPDA1 HDAC9 HM13 HOXC6 HPDL IFI27 IGF2BP1 IL25 KCND2 KCNH6 KRT72 LANCL1 MAP2K7 MATN4 MYO7A NDN NUAK2 OPRK1 OSTM1 P2RX7 PDE6B PDGFA PEX5 PIGK POLB PPM1A PRDM16 PREPL PSMC2 PTCH1 PTN RAP2A RB1CC1 RNF149 RXRB SCG3 SEC22A SERBP1 SH2D3C SHC3 SLC25A12 SLC25A29 SLC7A5 SMARCD3 SMIM5 SPPL3 SSTR3 STPG2 TAC1 TGM2 THBD TMEM126A TMEM59 TRIM28 TTC39B TYRP1 UGP2 WDTC1 XPR1 ZNF518A
Column: EMS117977-supplement-Supplementary_Data2.xlsx-6235_preselected_GeneSets-Unnamed_673
Caption: run the final BubbleMap analysis, we used a total of 24 selected gene sets (**Supplementary Data 2**)

Genes (82): ABL1 ADRA1D AGMO AGR3 AP3S2 APOOL ATP10B ATP13A2 ATP5MC3 ATP5MF ATXN2L AURKA BMP2 C22orf23 CCNA2 CENPN CLEC4A CNOT4 CRK DPF3 EIPR1 ENSA ERLN ESR1 FAM107A FGF14 FOXM1 GBP1 GDNF GNAO1 GUSB HAGH IL6 INF2 JAK3 KLHL24 KRT20 LPIN2 LRRC8A NDUFAF3 NFAT5 NHLRC1 NKX3-1 NPNT NRGN NUAK1 NUMBL OLFM1 OR11L1 PKM PPM1A PSTK PTGDR RBIS RGS9 RHOBTB1 RNF40 RORB RPS17 RPS27A RPS6KA4 RPTN SAMD12 SEC61B SELE SLCO5A1 SPATA13 SWAP70 TAB2 TAC4 TGM3 THY1 TIMM21 TMEM9 TOX3 TRIM54 TSC22D3 WFS1 WNK4 ZBTB20 ZP3 ZZZ3
Column: EMS117977-supplement-Supplementary_Data2.xlsx-6235_preselected_GeneSets-Unnamed_674
Caption: run the final BubbleMap analysis, we used a total of 24 selected gene sets (**Supplementary Data 2**)

Genes (79): ABCF2 ACOT11 ADA ADAMTS1 ALDH1A1 AMBRA1 ANO1 ATG7 ATP5MC2 C8G C9orf152 CACNG1 CASQ2 CCNH CDH5 CFL1 CLEC4D COL6A1 CRCP DEF8 DNAJB4 DTNB DYSF EBNA1BP2 ELMO1 EMD ERCC5 FAS FES FFAR3 FGF13 FYB2 G6PD GPR179 GPR25 HLA-DRB3 HMGA2 HOXC4 HS6ST2 HSF4 HSPA2 HTR2C LRRC14 LZIC MYH10 NDUFS8 NELL2 OCSTAMP PHF23 PIK3CD PINK1 PLA1A PLCB1 PLS3 PSMD10 PTGER1 PTPRU RAD23B S100A1 SAMTOR SARM1 SDC4 SERHL2 SMYD1 SMYD3 SPIRE1 SPTLC2 SUPT3H SUPV3L1 TAS2R60 TERT TGFBRAP1 TGM4 TK2 TRIP4 UBA1 VAMP1 VPS29 WNK1
Column: EMS117977-supplement-Supplementary_Data2.xlsx-6235_preselected_GeneSets-Unnamed_675
Caption: run the final BubbleMap analysis, we used a total of 24 selected gene sets (**Supplementary Data 2**)

Genes (81): ABCB6 ACIN1 ADAMTS5 ADRA1D ADRA2A AKT3 ALDH1A2 AMFR AQP3 C5 C8orf82 CA13 CALD1 CFAP20DC CHID1 CLEC11A CNPY3 COPS8 DMPK DNM2 DSP EDN1 ELOVL5 ENO1 FGF12 FGF14 GLT8D1 GPC4 GRID2 HAP1 HIKESHI IFNA2 IFNE IFT57 IL10RB IMMT KCNJ2 KIF5A KLHL18 LAMC2 MAN1A1 MBD5 MS4A14 MSH2 NCDN NFYA OLFM1 OR13J1 OR8U8 PDP1 PGA3 PLCD4 PPP1R7 PRDM13 PRKACA PRKRA PRLHR PTGER2 RAB11FIP3 RAMP1 RNPS1 RPS7 RRP12 RUNDC3A S100A10 SETD2 SHC4 SLC19A2 SLC22A15 SLC22A17 SLC25A41 SLC25A46 SNAI3 SNN SRC STXBP6 TGM5 TNIK TYR VGF ZDHHC1
Column: EMS117977-supplement-Supplementary_Data2.xlsx-6235_preselected_GeneSets-Unnamed_676
Caption: run the final BubbleMap analysis, we used a total of 24 selected gene sets (**Supplementary Data 2**)

Genes (81): ACTC1 AP1S2 BACE2 BCL9L BMP10 CAMK1 CBLB CCDC107 CCR3 CCT5 CD163L1 CHRNA4 CKMT1B CLCA1 CMC1 CST3 CYP27A1 DAPK2 DMRTA2 DTWD2 DTYMK EDRF1 EEF1B2 EIF2AK2 FAH GEN1 H4C5 HMGA1 HOXC4 IBSP IDH1 IFNAR1 IGF1R KRTAP13-2 LAG3 LRRTM1 LUM MFN2 MMP2 MRPL52 MRPL9 MYO5A NANOS1 NDUFB4 NF1 NPAS4 NSMCE1 OPTN OR5AC2 PAK3 PDLIM3 PFKFB3 PIAS1 POLR3C PRDM13 PRICKLE1 PRKACB PRR5 PTGER3 RAB27A RIGI RPS27A RRAGC RUVBL1 S100A11 SCAMP2 SFN SHPK SNX22 SORBS3 SSTR2 TBC1D14 TGM6 TIMM13 TIMM9 TMEM176A TP63 TTC33 USP17L2 WASHC3 WDR35
Column: EMS117977-supplement-Supplementary_Data2.xlsx-6235_preselected_GeneSets-Unnamed_677
Caption: run the final BubbleMap analysis, we used a total of 24 selected gene sets (**Supplementary Data 2**)

Genes (82): ADH1B ANO1 ANO5 ANXA8 AP3M1 APOA5 ATP5MC3 BAG6 BCAP29 CBX8 CDIPT CFAP184 CLDN14 CREB5 CROT CSF3 DRAM1 DTL DYNC2I2 EGR2 FAM3C FAS FOLR2 GLRX3 GPATCH11 GRIPAP1 GTF2A1 H2AC18 HMGCL HSF1 IL1R2 IL20 KCNJ16 KIRREL3 KRT1 LEF1 LEP LGALS3BP LOXL1 LY6E MBNL1 MCAM MMP13 MPLKIP MTF1 MYH7B MYOM1 NIPSNAP1 NOL3 NPSR1 NR2F2 OLR1 PHB2 PRDM12 PRKCQ PSME1 PTGER4 PURA RAB37 RAB38 RAPGEF2 ROCK1 RPL26 S100A12 SCN4A SENP1 SGO2 SKAP1 SLC17A5 SLC25A5 SLC4A2 SNTG2 SNX14 SULT1A1 SUN3 TGM7 TLX1 TMBIM1 TTC39B TXNDC2 USP22 VAV1
Column: EMS117977-supplement-Supplementary_Data2.xlsx-6235_preselected_GeneSets-Unnamed_678
Caption: run the final BubbleMap analysis, we used a total of 24 selected gene sets (**Supplementary Data 2**)

Genes (81): ACADL AKT2 ALOX12B ANKS1B ANXA2 ARPC1A ARSA BCAR1 BMPR2 C1QTNF2 C2CD2 CAPN5 CDH7 CETN2 CLINT1 CPNE6 CSNK1A1 DAO DEFB126 DGKH DNMT3A ECSIT ERG FAM13B FAM81A FKBP7 FOSL1 GLP1R GMPR2 GNGT1 HLA-E HS3ST3B1 IFT43 INPP5F ITGAL KREMEN2 LEF1 LY6G6C MCM5 MRPL3 MYBPC3 MYO15B NAE1 NDUFB3 NDUFS4 P2RY10 PENK PRC1 PSMA5 PSME1 PTGFR RALBP1 RASSF1 RHOB RNASEH1 RUVBL2 S100A13 S100A8 SCT SHISA6 SLC25A19 SLC4A1 SLCO1C1 SMTNL2 SNX5 SPDYA SSB STARD4 TFRC TIMP1 TK2 TLR4 TMEM98 TP53I13 TUSC2 TYMS VAMP8 VAV3 VPS33B WASHC4 ZNF668
Column: EMS117977-supplement-Supplementary_Data2.xlsx-6235_preselected_GeneSets-Unnamed_679
Caption: run the final BubbleMap analysis, we used a total of 24 selected gene sets (**Supplementary Data 2**)

Genes (81): ADGRA3 AKIRIN2 ARPC5L CADPS CD40LG CDC23 CHCHD2 COQ2 CORO2B CXCR4 CYBA CYP26C1 DAD1 DDX60 DLG3 DMRT2 DPYSL2 EGR2 ENG EPRS1 FOXN3 G3BP2 GFI1 GSTA4 HAUS3 HEBP2 HMGCS1 IDO1 IKBKE IL33 IMPG1 INHA IQGAP1 IRS4 KMO KMT2E MARCHF2 MMP7 MPO MYCBP NAP1L1 NCK1 NFIX NOP14 NR1D2 OGN OR56A5 OTOF P4HB PCDHB4 PFN1 PIP PIP4K2A PLCH2 PPFIA4 PTGES3 PTGIR PTPRF RGS20 RPS26 RTP5 S100A14 SART3 SLC22A23 SOCS4 SORCS2 SOX10 SPG21 SRC STK32B TAMALIN TBX6 TEN1 TGFBR2 TIMP2 TMEM207 TRPV3 VAMP8 WDPCP ZBTB9 ZFP36L1
Column: EMS117977-supplement-Supplementary_Data2.xlsx-6235_preselected_GeneSets-Unnamed_680
Caption: run the final BubbleMap analysis, we used a total of 24 selected gene sets (**Supplementary Data 2**)

Genes (80): ACADM ADRB2 AK4 ALOX15B ANXA8 AP1G2 ATP1A3 AURKA BLVRB C4BPB CCR9 CDH9 CDK1 CDK2AP1 CHCHD1 CLEC14A COLGALT2 COPS9 COX6B2 CRIP2 CRTAC1 DNAAF19 DSCAM ENPP7 ESYT2 FAM20A FKBP15 FKBP1A FUT1 GAREM1 GFOD1 GJA1 GJC3 GLMP GSC H2BC12 HPRT1 ICAM2 ISG20 KDM4D KIF15 LENG9 LRRC75A MAP1A MAST2 MRPS9 NEDD4L NNT NPC2 OR51L1 OTULINL PALMD PAWR PDE8A PML PRRC2B PSMD10 PTH PTPA PTPRR RAPGEF4 S100A16 SEMA6A SGK1 SLC11A2 SLC25A38 SORCS1 SOWAHB SP100 SPRED1 SREBF1 SUPT4H1 TAS2R39 TIMP3 TMEM59 TNFRSF1B TSPAN12 USP32 VAMP3 WDTC1
Column: EMS117977-supplement-Supplementary_Data2.xlsx-6235_preselected_GeneSets-Unnamed_681
Caption: run the final BubbleMap analysis, we used a total of 24 selected gene sets (**Supplementary Data 2**)

Genes (82): ACIN1 ACVR1C ADRA2B ALOX5AP ALS2 ARRB2 ATP5MK ATP6V1E1 ATP9A CAPN5 CCDC88A CD8B CELF4 CHMP4A CITED4 CLEC1B CNTNAP4 COX8A CSNK1D CTSC CYGB DMRT1 DPP8 DTL DYRK3 EHF ELP5 ERP27 ESM1 FAM91A1 FGF20 GADD45A HSPA5 HTRA1 IFIH1 IGL IP6K2 ITPR3 KRT18 KRT19 KRT6B LGALS3 LGMN LMCD1 LRPPRC MTERF2 NCR2 NMNAT2 NOD1 NOS2 P2RX2 P2RX5 PIK3CB PPARGC1B PPP3R1 PROS1 PSMA1 PTHLH PVALEF RBMX RCOR2 RNF128 S100A2 SAMTOR SCAMP5 SCOC SLC25A13 SLC25A20 SLC29A3 SNRPA SNX10 SOX8 SRP54 STAB1 TIMP4 TMC8 TMEM164 TPI1 TRPC3 UCHL5 VTN XPO5
Column: EMS117977-supplement-Supplementary_Data2.xlsx-6235_preselected_GeneSets-Unnamed_682
Caption: run the final BubbleMap analysis, we used a total of 24 selected gene sets (**Supplementary Data 2**)

Genes (82): ABCC8 ALK AP1G1 ASIC2 BAHCC1 CAPN2 CAPZA1 CASP8 CCDC116 CDC42 CLPTM1L CMTM8 COL8A1 CORO2A COX6B1 CTRL CXCL10 DLG1 DPT EEF1AKMT1 ERBIN FBXO2 GIPR GNB1 HDAC3 HNRNPR HPX IL12RB1 KRAS KRTAP19-5 MAP3K5 MASTL MCM3 MLYCD MMUT MRPS30 MRPS6 MYL10 MYO5B NDUFB11 NF1 NRXN3 OAS1 OLFM3 OTOS P2RY2 PALLD PANK2 PIK3C3 PLP1 PNMA2 PRDX1 PSMB8 PTH1R PTH2 RAB40AL RB1 RPS6KA2 RSAD1 S100A3 SERBP1 SH2B3 SLAMF6 SLC23A1 SLC25A47 SPC25 SPEF2 STAP2 STK4 STX7 TAS2R1 TEX261 TLCD5 TLL1 TP63 UCHL3 VAPB WNT5A YES1 ZHX2 ZMYND11 ZRANB1
Column: EMS117977-supplement-Supplementary_Data2.xlsx-6235_preselected_GeneSets-Unnamed_683
Caption: run the final BubbleMap analysis, we used a total of 24 selected gene sets (**Supplementary Data 2**)

Genes (81): AKAP9 APOE APOO ARHGEF6 ATXN1 BCL2 CCL18 CDK9 COX7B CPNE8 DBH DRG1 DSCAM EXOSC2 F2RL1 FAM216A FGA FLII H1-10 H3C11 H4C11 HESX1 HJURP HLA-DRB4 HNRNPM IFI27 IRGM ISCU LNX2 MBTPS1 MMP11 MPG MTHFD1L MYCBP2 NCDN NDST1 NDUFB7 NDUFB9 NEK6 NELFCD NEUROD1 NPB OR4F5 P3H2 PDLIM4 PFKFB2 PLA2G4F PNPLA7 PPM1L PRKAR2A PTH2R RAB5C RAP1GAP2 RNF5 RPL22 S100A4 SARNP SERINC5 SLC25A51 SLC6A4 SOCS4 SOS1 SOX14 SPEG SVIL SYPL1 TAB1 TLL2 TMEM184A TMEM64 TPM3 TRAF3IP3 TRIM63 TRPM3 UBN1 UNC13C USP1 USP22 WDR35 WDR93 ZNF34
Column: EMS117977-supplement-Supplementary_Data2.xlsx-6235_preselected_GeneSets-Unnamed_684
Caption: run the final BubbleMap analysis, we used a total of 24 selected gene sets (**Supplementary Data 2**)

Paper: PMC7610367 (part 31 of 42)
